Paper: PMC11829235
Gene lists read by software from the paper's tables and supplementary files (Rummagene). Names were converted to human gene symbols, whatever the organism studied; row order is not kept.

Column: jamanetwopen-e2459754-s001.pdf-8-Unnamed_0
Genes (10): ADAMDEC1, SLC7A4, CDH19, MSLN, DNAH10, MGST1, SCD, F8A3, NNAT, CCL18

Column: jamanetwopen-e2459754-s001.pdf-10-Unnamed_0
Genes (9): SERHL2, ZNF556, FSIP2, LEKR1, FBXO25, TRIM6-TRIM34, KLK3, POU3F3, GRIK1

Column: jamanetwopen-e2459754-s002.xlsx-eTable_9_Stress-eTable_9_Associations_Between_Multilevel_Stress-Related_Determinants_and_92_Circulating_Proteomic_Markers_Perceived_Stress_as_Exposure
Genes (81): CXCL9, IL12RB1, CD27, KDR, CD274, IL5, EGF, PDCD1, NCR1, CXCL5, CCL4, NOS3, PDCD1LG2, TNFRSF4, CXCL10, CD244, FASLG, HGF, PTN, VEGFA, CD40, IL13, CCL3, CA9, TNF, MMP7, CRTAM, IL18, LAMP3, TNFSF10, ADGRG1, CSF1, TNFRSF9, ANGPT2, TNFSF12, ANGPT1, IL10, IL33, CXCL12, IL15, TNFRSF12A, CD4, FGF2, IL6, DCN, PGF, TNFRSF21, GZMB, TEK, ARG1, ADA, CCL19, KIR3DL1, MUC16, CX3CL1, KLRD1, CASP8, CCL7, CD5, CD28, CCL17, IL4, CCL23, LAG3, CCL2, TNFSF14, CD70, IL7, CD8A, MMP12, CCL20, CD40LG, CXCL11, CXCL8, CD83, ICOSLG, GZMH, CXCL13, CXCL1, IL2, GZMA

Column: jamanetwopen-e2459754-s002.xlsx-eTable_13_Stress_DEGs-Tumor-eTable_13_Differential_Gene_Expression_in_Relation_to_All_Multilevel_Stress-Related_Determinants_Stress_DEGs_-_Tumor
Genes (39): ABCA13, LPO, PLAAT2, CSRNP2, CR2, DRD2, PAX5, CALB2, FBXL16, ASTN1, TLCD3B, LGR6, CLIC6, CISH, SREBF1, CORO6, SPATA18, IL20RA, CFAP157, NSG2, TBC1D3E, SCGB3A1, THPO, ADCY9, KCNK6, CDH7, F8A3, GOLGA6B, TREML2, CHST8, TRPM8, HLA-G, CRLF1, LRRC56, SLC1A1, EVL, FCRL1, DNAAF1, GJB5

Column: jamanetwopen-e2459754-s002.xlsx-eTable_15_Soc_Spt_DEGs-Tumor-eTable_15_Differential_Gene_Expression_in_Relation_to_All_Multilevel_Stress-Related_Determinants_Social_Support_DEGs_-_Tumor
Genes (22): RBP1, TREML2, GJB5, LRRC37A, ABCA13, F8A3, SLC1A1, CALB2, CCDC144A, LGR6, THPO, TMPRSS4, CLIC6, LPO, HLA-G, LYRM2, IL20RA, PAX5, TBC1D3E, SPATA1, SQLE, GOLGA6B

Column: jamanetwopen-e2459754-s002.xlsx-eTable_17_Discrim_DEGs-Tumor-eTable_17_Differential_Gene_Expression_in_Relation_to_All_Multilevel_Stress-Related_Determinants_Discrimination_DEGs_-_Tumor
Genes (485): TRIM41, GRPR, SHISA2, ADAMTS19, SAV1, RASEF, ARHGAP35, CAMKV, INPP4B, RAET1L, GREB1L, DMPK, DEGS2, BHLHE22, HSF2, PLCH2, SLC2A10, GPAM, ALK, PDE3B, TSNAXIP1, NFAM1, SRARP, GRIN2A, MYO5C, PLAAT2, TTC6, ZNF703, CACNA2D2, N4BP3, GPR55, MYBPC1, CYP2B6, GRIK3, CCDC183, ECRG4, SIDT1, ITGA11, LY6K, SYDE2, MMP12, MPZ, IRS1, KIAA0408, PPP1R1B, IGSF21, TSPAN1, RGS4, NEBL, CLSTN2, SDR42E1, BCAS1, ITGAE, FGF2, WARS1, NRSN2, FUOM, PNMA3, KBTBD12, TFF3, LIPA, TAP1, KCNS1, ATP2B2, C16orf46, CACNA1H, SYTL5, LMAN1L, CCDC106, P4HTM, HSPB1, TCN2, POTEI, PLAG1, ZNF428, CFAP46, HK3, H2AJ, COL10A1, UNC5A, CES1, PRSS23, ISYNA1, HLA-A, EML6, PSTPIP2, ACSL5, PVALB, CSF3R, CACNG4, RIMBP2, SYT3, ZFP62, WWP1, P2RX6, TLL2, LCT, OPCML, HLA-B, CPS1, ZFHX3, RNF224, SLC7A2, COL9A1, SCPEP1, SLC2A12, IGDCC3, BCL2L1, C2orf15, MEIS3, SAA1, ESR1, RNF138, ZMYND10, GRIN2C, CRIP1, AGR3, SLC6A20, PAWR, PLCD1, ZNF446, XBP1, POTEC, LYPD6B, UBE2Q2, TBC1D30, RGS11, CYTH2, MATN2, FRMD3, VASH2, HS3ST4, SPIB, LIAT1, LPL, UGP2, C21orf91, NSG1, KIAA1217, KIAA1958, IL12RB2, NCAM2, TNNI2, KCNJ11, IL33, GATA3, FAM180B, CXXC4, DUSP7, TMEM213, EBF4, CTSS, PTGFR, NLGN1, CPT1A, DYSF, SEL1L3, CLSTN1, CYSRT1, DNALI1, NFIX, BMPR1B, NIN, SCRG1, MRAP2, SLC35G2, GREB1, DNAJC12, TCEA3, SLC43A3, RAB19, CAPN8, ESRP2, IGFBP2, ALDH3B2, ADAMTSL4, DACH1, GFRA1, RNF103, ZFAT, PPP1R16B, LRBA, CAV2, MYO16, TTC36, CX3CR1, FGFBP2, CASTOR1, PRR5-ARHGAP8, WTAP, FANK1, SNX21, FAM174B, XRCC1, NPY5R, TF, KLHL34, ACADL, SLC39A6, UBD, TSPAN13, FABP5, IL6R, FAM89A, NLRP12, FSIP1, IL1R2, HSD11B2, FXYD5, TMPRSS6, CACNG1, CNNM4, GPR160, TM4SF19, CXCL3, LDLRAD4, KCNIP2, TLE3, PRODH, RRAGD, RCSD1, CTNND2, HLA-E, GSE1, SIM1, SLC44A4, HES1, P3H4, PAF1, NECAB3, MYO18B, IGSF9B, RAPGEF1, PREX1, PHF21B, HID1, CNTFR, KCNA2, PRRT3, SIRPB1, PLCE1, IL10RB, TRIM7, SYT9, PRSS21, COL11A2, BOC, INSYN2A, GYG2, SEZ6L, ACSL6, ALDH1L1, SMAD9, MATK, NEK5, STK32B, ADRA2C, FAM107A, ACBD4, CA12, RGN, PLIN2, PRRG3, CDS1, BCL2L2-PABPN1, MYBPH, NEURL1, EGFL6, BCAS4, LRRC46, LRRC56, PHLDB3, CLCN5, NABP1, PIM1, DYRK1B, PPP4R3B, CLXN, CA9, RBP4, DRP2, LYZ, SPX, SOX2, FSCN2, DHRS9, NCKAP5, RAB17, PLA2G7, SCUBE2, RDH5, SOD2, PPARGC1A, ARHGAP32, NPR3, GALNT6, KCND2, IL27RA, OLFM1, FAT2, ERCC1, RIMS4, MYH14, KHDRBS3, ATXN2, PHOSPHO2, PRRT1B, MINDY2, SLC13A2, PARD6B, MGAT3, CYP7B1, ZNF587, ZNF556, ASB16, AR, ASCL1, ABCA3, KLK5, CDH1, TMEM100, RBP7, ZNF552, HAS1, CDH22, PCSK6, GZF1, MYEF2, ITIH5, KRT86, WNK4, AGR2, WNT4, CRACR2A, DCPH1, ZNF292, CXCL2, BTG1, TBX3, CDIP1, DSC3, BCL2A1, RET, SYT1, RMND5B, ZNF587B, TRPM4, CDYL2, ULBP3, SYN2, IFNAR2, DDIT4L, LHX6, TMEM45B, MAGI3, CNNM1, ZNF418, PLCD4, SAA2, UPP1, LOC102723475, PLPP5, SCN5A, SNORC, ASH1L, SSH3, TAFA3, AKR1B15, KCNK15, ESPN, NCOA7, PSMB8, SLC36A4, IRF2BPL, NAT14, DOK7, CCDC24, CCL18, PLAGL1, HLA-G, TBC1D9, EFHD1, NUP153, KCNE1, ATF3, CYP1B1, TMEM71, IGF1R, KRT18, FOXN2, SYT8, NMUR1, HTRA4, SERTAD2, MOXD1, ANPEP, CRACDL, DRC10, IGF2BP3, PLA2G4F, RGS3, FCN1, SLC16A7, PLA2G4A, CYYR1, ARHGEF4, KCNE4, RAB29, MARCO, ABCD2, CHI3L2, IGFALS, PAK4, EPB41L5, NR1H3, MLPH, TSPAN5, PCOLCE2, PPP1R37, DCSTAMP, RERG, AQP9, S1PR2, SLC5A9, DCDC1, AFF3, CHI3L1, SBSN, STARD10, C4orf54, SLC4A8, USP25, SPMIP5, RAB7B, OSR1, SLITRK6, CCDC125, ERP27, OBP2B, TAP2, TMC4, CREG1, ZFP36L2, SAMD15, TPRG1, GOLGA8Q, AKR1C3, KLB, MARK4, ATP11A, FOXA1, COL12A1, IBSP, COX6C, LTC4S, VANGL2, PRKD3, TGFBR3, FGR, KLF15, CDKL2, UBE2D1, C19orf81, THSD4, DNAAF4, KIF16B, CAPN6, MMP11, IFNGR2, GPR3, AMZ1, GDF5, G0S2, TRIM3, SCCPDH, CHIT1, RDH16, CPLX3, SDC3, BBOX1, RAB9A, TOX3, HLA-F, EML2, BCAM

Column: jamanetwopen-e2459754-s002.xlsx-eTable_18_Discrm_DEGs-Normal-eTable_18_Differential_Gene_Expression_in_Relation_to_All_Multilevel_Stress-Related_Determinants_Discrimination_DEGs_-_Normal
Genes (249): STARD7, TMEM63C, DOC2A, HLA-A, FRMD6, SACK1H, SYTL1, RASEF, COL4A5, ARHGAP32, CAMSAP3, NOS1AP, NHERF1, SLC7A4, FBXO2, KIF5A, CELSR2, TRIM6-TRIM34, IGDCC3, SLC16A4, FJX1, CYP4F22, IRX3, IRX2, DUSP22, GPATCH2, SAMD15, KNOP1, IFNLR1, TRAF4, ASTN2, SFN, FAM110C, IGSF9, MED12L, VWA7, KLK3, SCN2B, TPD52, ADGRD2, UQCC5, ZNF785, TMEM108, SNRPN, WDR54, C17orf107, TBC1D8B, USP43, SUSD4, NRG1, ST8SIA6, EBF4, FANK1, TNIK, MYO5B, IRX4, NCKAP5, CALM1, CD101, DCX, IGF2R, ATP5PF, TLCD3B, KLC3, CDS1, ACP2, KCNS3, CCDC34, SPIDR, GIT2, SP6, RHOQ, AK5, IGFLR1, B4GALNT4, TMEM45B, ALDH3B2, WDR90, OVOL2, RHPN2, HOXA10, EPS8L2, SCD, VSNL1, BNIPL, WEE1, RAB11FIP1, ANXA9, BCO1, AIFM1, PHLDB3, MREG, INPP5J, GABRG3, P3H4, NCAM2, KCNC2, CNKSR1, MGST1, ATP13A4, SERPINA3, ZNF48, ARHGAP8, ELMO3, ADGRV1, CDH19, SIDT1, KCTD3, RAB17, ST8SIA2, PRR15, MARVELD3, RAB9A, RAB19, NECTIN1, PDZK1, TMEM184A, EEIG1, ROGDI, ITGB6, MSI2, TRIB3, CDH1, ABCC8, TOX3, GTPBP8, RNASEK, EPS8L1, CDC16, OSBPL6, TCEAL5, DZANK1, CA13, SLC4A3, MEIS3, DNAAF1, TMC4, LBR, SPMIP5, GPR155, LRRN3, POU3F3, CGN, ESRP2, ATP1A3, CAPN12, HYDIN, ST14, MTMR10, SEZ6L2, EPHA1, PABPC1L, WNT4, CARD14, WWC1, IRX5, GRIK3, SCNN1G, SPTBN5, SPINT2, TFAP2C, CTNND2, CLIC6, CLMB, STC2, OGDH, GLDN, LRRN1, CHCHD4, PHF21B, RNF125, NXNL2, CRABP2, SULT2B1, RAB26, GLB1, EEF1A2, ACSM1, EPPK1, DNAAF3, NCOA4, CPT2, EDARADD, NNAT, MRPS18A, CYB561A3, SOX6, LMX1B, TESC, LRATD2, ZNF473, TCN2, GRIK1, RAB11FIP4, DLGAP1, FTCD, KCNK17, WRN, MTUS2, YDJC, CRACR2B, LLGL2, CDC42BPG, CBLC, TRIM58, N4BP3, CAMK2N1, KRT8, CDH2, SCN8A, PKP3, MAPK15, CYP21A2, ATP2C2, ARMC9, RAB15, PAK4, MNS1, ANO9, TEKT2, ATL3, ZNF556, PLEKHA6, GLI3, PTN, NPTX1, PPP1R3C, CACNB3, TBX3, TDRP, RAB25, ARFGEF3, EPN3, CALML3, KRT18, UBE2F, ARHGAP40, HUWE1, NAT14, SEZ6L, GALNT6, PROM2, WARS1, RHOH, WNT7B, FRAS1, FUNDC2, MEGF10, KIF5C
